Gene lists read by software from the paper's tables and supplementary files (Rummagene). Names were converted to human gene symbols, whatever the organism studied; row order is not kept.

Genes (34): ALDOC, APEX1, BPI, CASP3, CASP8, CNTNAP1, CRYBB1, CXCL10, CYP3A43, EEF1A1, FOXP3, GAD2, GATA3, GCG, HSP90AA1, HSPD1, IGF1R, IL11, JUN, MAGEA3, MBP, NPPA, NPPB, NTF3, PLD3, PRKCA, SNCG, SSB, TARP, TBX21, TNF, TNFSF13B, TP53, VTCN1
Column: fimmu-12-711102.nxml--Autoantibody
Caption: were elevated in the progressive BOS patients as compared to stable BOS patients (See **Table 3**)  Pre-existing autoantibodies and chronic lung allograft dysfunctionCollagen VK-alpha TubulinALDOCAldolase muscleAPEX1B7H4BAFFBPIComplement C1qComplement C6Fuca1Clycyl tRNA synthetase EJMAGEA3MBPNup62Ro/SSA(52/60 Kda)Troponin ITroponin I T C Terniary ComplexNTF3CCl5NPPBTBX21PRKCAJUNGATA3NPPAGCGCXCL10IL-11PLD3SSBIGF1RCNTNAP1HPSD1FOXP3CRYBB1TNFTP53CASP3TARPCYP3A43GAD2CASP8HSP90AA1EEF1A1SNCGHSPD1

Paper: PMC8385565
